Paper: PMC12425968
Gene lists read by software from the paper's tables and supplementary files (Rummagene). Names were converted to human gene symbols, whatever the organism studied; row order is not kept.

Column: DataSheet2.csv--gene
Genes (699): BAG1, GHSR, METAP2, PLA2G2A, MAP3K8, MYL2, ESR1, GCK, GATA4, ORM1, NQO1, ROCK1, SMO, PLD2, SCD, THRB, CCNE2, NR5A1, ITGB5, AURKA, S1PR1, CCNA1, LGALS2, SORD, CXCR1, FOXO3, CCNA2, CA5A, TREM1, SLC6A13, TTPA, DGAT1, HCK, HDAC1, PLA2G1B, GNPDA1, NR2F2, BCAT2, FGG, PLG, ROCK2, ARF4, P2RY12, SULT2B1, PIK3CB, SLCO1B3, TOP2A, MMP13, CYP11B2, AMY1C, HCAR2, HAGH, TOP1, MCHR1, GRM2, FKBP1B, HAVCR1, NQO2, PRKCB, HSD17B1, BGLAP, PRSS1, RAB5A, FDPS, CFD, TYMP, HTR2C, IL1B, TG, PTGIR, DPP9, MTNR1B, CFB, FLT3, ANXA5, ACACA, CTSG, ITGB1, PTGFR, PSENEN, GRIN2B, DRD1, ALOX15, SLC6A9, MCL1, HMGCR, CSNK2A1, PDGFRA, HRH1, TNFSF11, GALR3, PPARGC1A, DRD3, PPCDC, ADH5, TNNC1, SLC29A1, NPY5R, ACHE, GRIA2, CSK, SSTR5, CD209, FABP5, FGB, SPP1, QPCT, MMP2, SLC5A1, PPARD, ITGA2B, PAK6, CBS, CA14, SCN9A, SMAD6, HDAC3, FNTB, PDE4B, PAH, NPY1R, CYP2C8, CHRM4, PDE2A, AMY2A, BMP7, AR, GRM4, NTSR1, PLIN1, MET, RPS6KB1, HTR1D, HPN, CDK9, SRM, GSR, ALPL, DHODH, MC3R, APOBEC3G, BST1, CASP7, BCL2A1, GCGR, MAPK8, EDNRA, FGFR1, PRSS2, SYK, CYSLTR1, C1S, HTR3A, PSEN2, S1PR2, MMP12, CASP1, HDAC8, CTSB, XIAP, TP53, HSD11B1, DRD5, PTGES, LTB4R, ADRA1B, CYP11B1, TYRO3, MMP8, FOLH1, IL6, TACR1, TACR2, CASP9, MME, AKR1B1, RARA, HDAC4, MLYCD, AHR, CCR5, DPEP1, ERBB4, CYP2D6, PTPN7, CDC7, PPIA, CXCR4, PDE4A, NPBWR1, CCR3, TNK2, JAK2, ASPG, IMPA1, KCNA3, PADI4, CACNA1H, AKT1, HSD3B1, APOA2, IGF1, PLAT, AKT2, CYP2E1, CHRM1, APCS, ACACB, HDAC6, GPBAR1, MAPK14, TYMS, PRKCQ, ELANE, PIM2, CASR, NPR3, PTPN22, RBP4, ST14, CA1, SHMT1, ADAM17, PDE5A, HP, RAB11A, KISS1R, SIRT1, SEC14L2, PYGL, HSPA8, MMP3, MAPKAPK2, MAOB, BRAF, DNMT1, TUBA1A, HNMT, CACNA1G, CA4, PDE10A, JAK3, BDKRB1, AVPR1A, PRKCD, CDK7, PDE3A, MUC5B, ICMT, RET, RAF1, ZAP70, SMAD4, TNFRSF11B, CA7, MTAP, NCS1, PDE4D, FGFR2, PTGS1, SULT2A1, XDH, BDKRB2, YARS1, TEK, MUC5AC, MTOR, SERPINE1, TRPV1, HEXB, HTR6, GALK1, DPP4, NT5M, F3, SLC6A3, AKR1C2, GPR35, TIMP1, F2R, ALDH2, CDA, AGTR2, VCAM1, THRA, GM2A, CDK6, CLK4, ACADM, MAPK10, ACP3, TFF1, ATOX1, RHEB, AVPR1B, CBR1, AZGP1, MMP7, FNTA, NLRP3, DDX6, OPRL1, NR3C1, EPHB4, CHRNA4, APH1B, KCNA5, RHOA, SELP, HRH2, HCRTR2, CTSK, F2, SSTR3, MTTP, ECE1, PDK2, ADORA2B, LGALS7, BRS3, MMP1, BMP4, REN, MAPK9, FECH, PTGS2, TGM2, CDK1, RXRB, ALDOA, CMA1, PTPRC, ISG20, LIPE, PDE7A, HSD17B11, EDNRB, ADORA1, BLVRB, FLT4, MAPK3, BACE2, CASP6, P2RY6, GSK3B, DCK, SSTR2, LYN, CDC42, FKBP1A, ADRB3, ABCG2, CTSD, FABP3, ADK, NR1H3, MAP2K1, SRD5A1, CYP2C19, CSF1R, PIM3, STS, S100A9, EPHX2, RELA, LYZ, CHEK1, RNASE4, NUDT9, CHRM5, SIRT3, WAS, KCNH2, TPH1, CYP11A1, ERBB2, PNMT, PTGER1, DTYMK, CES1, AURKB, BCL2L11, SLC5A2, MMP16, MDM2, NOS1, AHCY, FABP6, TAAR1, ADRA2A, SSTR1, HTR5A, HNF4A, KIT, OTC, GSK3A, SLC22A1, TMIGD3, F7, SOD2, PGGT1B, TH, SHC1, RNASE3, FGA, APOBEC3A, PIK3CA, SSTR4, BTK, ADA, CES2, RARG, SERPINA1, P2RY1, HSP90AB1, NOS3, NPY2R, CALCRL, CCL5, HTR1E, TERT, BCL2, WEE1, CA9, CTSF, DHFR, CDC25B, PTPN1, BIRC7, KL, ATP4A, ARG2, CXCR3, APH1A, DPP8, CTSS, NTRK1, MMP9, SOAT1, AKR1C1, ESR2, FABP7, GRB2, MAPK1, BMP1, BMP2, MLNR, RUNX2, JUN, SCN5A, IL2, SLC13A2, GSTP1, NOS2, CASP8, IGF1R, CD1A, ITGB3, CDK2, SLC2A2, DUSP6, PF4, PIK3CD, CYP2C9, ADRA1D, ABCB1, PLA2G7, TYK2, CASP3, ICAM2, LGALS3, MTNR1A, SRD5A2, ABO, AKT3, PTGDR2, ITGAV, CXCR2, HSD17B3, LCN2, PPARG, LGALS7B, EGLN1, GC, APP, PTGER4, RAC2, SULT1E1, HSP90AA1, NR1H4, F10, PTAFR, PNP, ITK, PTGER3, TPI1, DNAJC12, AXL, NR3C2, FFAR1, SLC17A7, FYN, CYP1A2, DUSP3, NKX2-5, MYH6, PPP5C, PGF, PDE3B, PCK1, ANG, SHBG, CA12, AGTR1, ESRRG, GPR119, TTR, ALK, ME2, CSNK1G2, PPARA, HSD11B2, LTA4H, C8G, DAPK1, ALOX5AP, TPSB2, KLHL11, PGR, IMPDH2, ADH1B, KIF11, TPSAB1, FLT1, RXRG, FOS, CDK5R1, BCHE, MAPK11, MPL, PDPK1, HDAC2, DIO1, HTR2A, TNF, CA5B, OPRD1, NFKBIA, TGFB1, ID1, ITGAL, GP1BA, HRH3, CTNNA1, LCK, CHIT1, IKBKB, MGLL, NR1H2, JAK1, NFE2L1, PRKCG, CACNA1B, PIK3CG, UCK2, MAOA, TACR3, HK1, AMD1, RORA, BCL2L1, TGFB2, OPRM1, PRKACA, CYP17A1, CA13, SLC34A1, EGFR, CARTPT, FAP, NOG, ADORA3, CTSL, AMY1B, FURIN, S1PR4, TGM3, SELE, S1PR5, PNPO, CCR2, KYAT1, PTPN11, GPI, CRAT, CNR1, SLC9A1, LDHB, FHIT, UTS2R, CETP, CCR1, AKR1C3, PREP, HTR1F, CA6, TLR9, PAPSS1, HRH4, ANPEP, GPT, SLC25A19, FABP4, SLCO2B1, PSEN1, GSTA1, KDR, NR1I2, CCKAR, PDGFRB, ABL1, MAN1B1, CLK1, PIM1, CYP19A1, NR1I3, PLK1, MTHFD1, LRRK2, TGFBR2, ALB, MEF2C, CA2, ADRB1, DPP7, CHRFAM7A, RPS6KA3, CCR4, HTR7, REG1A, SLC22A6, PLIN5, HNF4G, PLA2G10, CTDSP1, C3, TRAPPC3, TTC36, OPRK1, TUBB2B, PTPN2, CYP3A4, NR2E3, CHEK2, PTGDR, S1PR3, BACE1, CCNT1, HSD17B2, CCR8, RXRA, PAK4, ICAM1, NCSTN, ADH1C, GSTT2B, P2RY2, RARB, TGFBR1, C1R, CDK5, AMY1A, ITGA4, HCRTR1, PRKCE, CAPN1, B3GAT1, PLAU, MIF, PTK2, PARP1, HSPA5, CREB1, ADRA2B, SIRT2, TBXA2R, IRAK4, CHRM3, RIPK2, SLC34A3, ADAM10, SLC6A2, SAA2, SLC22A8, P2RX7, SRC, CDK4, ARF1, ITIH4
